Paper: PMC8822178
Source: Rummagene, which extracts columns of genes from supplementary tables. Genes are given as human symbols even where the study used another organism, and not in the table's order.

Column: mmc1.docx-4-Antibody
Genes (10): ACAN ACSL4 AKT1 COL2A1 GPX4 MMP13 MMP3 PTK2 SLC3A2 SLC7A11
